Paper: PMC9934635
Source: Rummagene, which extracts columns of genes from supplementary tables. Genes are given as human symbols even where the study used another organism, and not in the table's order.

Column: media-7.xlsx-PAGE_PanUKBB_significant_result-gene; media-7.xlsx-PAGE_PanUKBB_significant_result-gene_name
Caption: in the GWAS Catalog, and therefore may be novel associations that require further investigation (**Table S4**)  Table S4: Compiled S-PrediXcan gene-trait pair discoveries, significant in PAGE and PanUKBB GWAS summary statistics with the same direction of effect
Genes (75): LPL, CETP, F8A3, BAK1, CAD, ATP8B2, VBP1, ZNF491, LMNA, TMC8, DNASE1L1, FADS2, FCGR3B, YKT6, ANKDD1B, CCM2, IL6R, TAGLN, RENBP, CD300LF, TMEM187, FADS1, FLNA, KANK2, DPEP3, YJEFN3, GFOD2, TMEM258, TMEM184B, GLMP, FAM50A, SLC5A6, MED24, FAM3A, ATRAID, NRBF2, DPEP2, TMLHE, PAFAH1B2, ABO, PSRC1, FCER1A, BEGAIN, TOMM40L, POC5, GSDMB, TMEM116, PSMD3, KRTCAP3, MECP2, EMD, LAT2, PSMD9, DOCK7, CBL, GSDMA, AVPR2, UQCC1, FN3K, BUD13, TPM4, MLEC, C12orf43, PCSK7, SCGB1C1, TOMM40, LCAT, LEPR, SEMA4A, NRBP1, PSME3IP1, RPSA, F8, BUD23, LAMTOR2
